Source: Rummagene, which extracts columns of genes from supplementary tables. Genes are given as human symbols even where the study used another organism, and not in the table's order.

Genes (18): TRAF6 TNFAIP3 PTEN OTUD5 USP11 KDM1A PAN2 USP7 OTUD1 USP18 PRC1 USP19 USP26 USP9X USP22 USP36 USP28 SIRT1
Column: 12935_2017_Article_472.nxml--Proteins
Caption: summarized the effect of deubiquitinating enzymes in the regulation of target proteins in Table **1**  The effect of deubiquitinating enzymes in the regulation of target proteinsSox2USP9Xc-mycUSP22USP36USP28NanogID proteinsSIRT1p53Ataxin-3USP7OTUD1OTUD5USP11PTENUSP18PRC1USP26PRC2LSD1HIF-1αUSP19USP52IL-8TRAF6A20

Genes (10): USP21 USP22 USP37 ATXN3 USP8 USP1 USP10 BAP1 USP7 USP4
Column: 12935_2017_Article_472.nxml--Deubiquitinating_enzymes

Paper: PMC5670729
